Source: Rummagene, which extracts columns of genes from supplementary tables. Genes are given as human symbols even where the study used another organism, and not in the table's order.

Genes (5): BGLAP COL1A1 GAPDH IBSP ITGA11
Column: 12903_2024_Article_5411.nxml-Table_1-Genes

Paper: PMC11700459
